Paper: PMC8971511 (part 2 of 6)
Source: Rummagene, which extracts columns of genes from supplementary tables. Genes are given as human symbols even where the study used another organism, and not in the table's order.

Column: 41392_2022_905_MOESM15_ESM.xlsx-shA1_72hvsshA1_0h_A5SS-geneSymbol
Caption: 5’ ss exon (A5E), mutually exclusive exons (MXE), and retained intron (RI) (Supplementary Fig. S**2**)  Supplementary Table 2 RNAXXXseq
Genes (1931): WDR19 ATF7 POMT1 SRSF5 MRPL9 ZDHHC14 AP4M1 C18orf54 NDUFAF7 PTPN13 SEMA4G ASAH1 TRMT1 MRPS23 EARS2 POFUT2 LYN RPL7L1 SMARCA2 MLKL HSD3B7 CENPX PHACTR4 PACRGL SLC35A3 WDR91 BRCA1 CIC CHMP2B STK25 MICALL2 ZNF598 NDUFA10 TRAPPC14 ANXA5 FBRSL1 TLE1 HEMK1 TM2D3 RPUSD4 MERTK BCL3 BRD9 BAZ2A NADSYN1 PEX5 MYD88 CLEC16A CCDC191 TXNDC17 MTA1 POLD1 TRAF4 CHMP4A ZKSCAN8 NOP56 FBL SH3TC2 FLOT1 DCUN1D1 IDH3A SLC25A1 ZNF383 AKR1B10 SVIL RO60 PCGF2 SLC37A4 CGRRF1 TRAPPC6A ADGRA3 ALDH7A1 SMARCE1 NSD3 TPP1 AP1G2 RIOK3 MYL6 ATAD2B ZFYVE27 MRPL42 NDUFB10 MRRF VCF2 HNRNPC HIPK1 KANSL2 ELMO2 TRMT6 VRK3 FADS3 PITRM1 ZNF202 KMT2C BCLAF3 TMEM161B PAQR6 DEDD2 SSX2IP COPS6 RPL6 ALG13 RFNG GRHPR CTSD RAD51AP1 CCDC7 WDR18 KPNA6 ARPC1B MAGIX ARF1 FANCL HSF4 MID1 PSMC3IP METTL8 ICA1 CENPK TRIM3 KHSRP PTBP3 GMIP CNOT1 GEMIN2 MTRR FASTKD4 SLFN11 DNHD1 PARL AP3S2 TRMT2B MGLL HERPUD2 ROBO3 CSAD USP7 AURKB PHLDB1 E2F4 MIA2 SLC25A35 PPP2R2D WDR83 CTC1 CPEB2 MAP3K3 KIAA0586 PLEC INPP5B MAPK12 NAT9 PCBP4 TARBP2 PAN2 SUMF2 PSME3IP1 SNX11 CSPP1 IMPA2 WTAP BEND7 SPG7 CDT1 PARP2 CSGALNACT1 TP53I3 FAM91A1 PTK2B IRF2BP2 FAM185A APEH TSEN34 TBCK PPT1 IFT81 PHGDH IQCK SLC33A1 STARD4 BAX RPLP0 CAMK2G PPM1M SLC12A7 HYOU1 BRWD3 CDK7 CCHCR1 BLTP1 PRKCSH TADA2A POR UBAP2L SLC2A6 ZFYVE26 PCBP3 PCID2 BZW1 WWC1 TEAD2 BIRC5 ANKRD29 CENPN UBR1 SLC12A4 CEP170 ZNF280D DDX5 BLTP2 MRNIP DNM1L PPP1R12A PRMT5 BRPF1 TROAP STK40 TMEM147 CEP162 SEMA3B ARHGEF40 TSN DBF4 USP8 NUCB2 RPP30 NOL8 KLF7 ZNF596 PPP4C PLD3 CENPW ADAR ZFAND2B RSRC2 GART CENPT TCTN1 FIGNL1 CD46 CIBAR1 GAPDH ZNF195 SCRN2 USP19 RPL19 ITIH4 PPP4R3A APEX1 PPP2R2A HPS5 TCF7L2 RNF167 TAF1D NOLC1 MRPL55 POLR2E TBCD IMPDH1 SORBS2 STARD3 RPGR PHF5A PAXX IDUA BIRC6 SNRNP70 TTC8 PRMT1 MATCAP1 RALGAPA1 AP1G1 DALRD3 MGAT4B MTCH1 ARHGAP27 STRADA GCFC2 PPP1R7 VEGFA OSBPL5 MPI GMPPA LRSAM1 NPRL2 ITPA CNTROB PKD1 ATP5F1A TMBIM6 DNAJC17 PHC2 PIDD1 SH3RF2 MRTFB ING4 STAT6 ERC1 UFSP2 TMTC4 IMMP1L NELFCD NUP42 ZC3H14 GET1 HEXD CYBC1 NFU1 ACSF2 SCARB2 DYNC1H1 NEURL4 METTL23 CHD4 AKR1C2 TATDN1 PIGT TSR1 ACAA2 STK16 IFI44L OSGEP EMC4 NSMCE2 TBC1D8 TAF6 NABP1 GDA NT5DC2 VARS1 TRIM16 DAP3 SREBF1 SEC31A NCOA3 RMP64 TMCO6 RPL10A ST3GAL4 IMMT NMRAL1 PGAP2 SLC22A17 NFATC4 TAX1BP1 THOC6 NAE1 ADGRB2 N4BP2L2 MCM4 SCN9A USP9X RPS6KA4 CHEK2 ROBO1 DVL2 STK11IP AZIN2 HNRNPH3 LIN54 ACAD9 HDLBP ILKAP PPP6R3 SCAPER MUTYH SRRM1 POP4 MED22 CDK11A DEDD CLCN2 CYP4F3 ZFAND4 GNPAT SERHL2 ALKBH6 ZNF180 METTL26 RBM10 NUP50 SUV39H2 BUD23 CEP295 HADHA CENATAC ATP2C1 IPO4 EIF3F TMEM150A GSAP ARFIP1 CNOT4 PRDM4 SLC25A19 ATG4C CHID1 MRPL11 AFTPH TRAPPC2 BRF1 GANAB ZNF276 MADD ZSCAN9 XPOT MTX1 PREB TXNDC9 PUS7 NFIB RSRC1 CCNL1 GAA TNFRSF10B ITGB1BP1 ANKRD12 PROSER3 POLR2I COMMD10 SIGMAR1 BCAR1 FASTK FBXO38 STX4 PEX19 MALT1 BANP PPP2R2C SOD2 PTCD2 FBXL6 STAT3 SERGEF KCNK2 TMEM175 LSM1 HUWE1 CYP2D7 SND1 TTPAL NAPA UBE2I THOC5 MRPS11 IVD DRG2 CCDC78 PILRB TCF4 CAPN2 CARD8 NAA16 SELENBP1 CDKN2AIP ABCA5 RNASEK ASCC2 POLR1C PCNT AMDHD2 SLC2A3 POLD3 PRRC2C ZNF527 REPS1 ZNF30 NTMT1 ZNF266 MED23 ALDH18A1 EHMT1 NELFE TMEM126A ADAM11 PHC1 MLX MSTO1 FCSK ZDHHC4 DENND5A TFRC GMPR2 ERMAP CHCHD7 CPEB1 ZNF302 TCF3 HP1BP3 ZNF649 COMMD4 EPB41L3 P4HB CCNC ZNF692 PASK GALE ALG1 CERS5 SPEG AQP3 THBS3 PTPRE TMEM245 PML FAAP100 SMPD4 FLNB SMPD1 CD151 ARHGAP11A TMEM161A FBXL2 THOC2 FNTA MATR3 ASL ATG16L1 PSMA7 ALG3 SLC35A2 ITGA3 CLN8 RLIG1 ATP5PO SGO1 RPUSD3 CASP3 CHD8 PLD2 FMNL1 AQR SRSF2 ATXN3 CTSL HLCS EEF1A1 HECTD4 YY1AP1 SNX15 CRK ACAA1 MGME1 CBLB SLC4A7 ENSA HDAC7 QTRT2 DDX55 EGFLAM RPUSD1 UFD1 RPS3A DLGAP4 APBA2 OTULIN NT5C ARFGAP2 SLC41A3 PIGG NPHP1 ACOX1 TRMT10B UBE2V1 CNBP TRAPPC4 ZMYND8 BTN2A2 IRAK4 DCAF11 GALNT16 AMZ2 AIRIM ZMAT2 WDR3 ZNF559 DPH2 AKR1A1 TAF15 LPIN3 GOSR2 CLN6 VPS28 MDM2 HSPD1 GUK1 YIPF3 P4HA2 UNKL ZNF461 EPS15L1 GPR162 TTC19 RPS12 RPL13 MRPL21 EFR3A CDK5RAP2 MCRIP2 DNAJC19 CPEB3 SMARCD2 RSKR PRPS2 HYI ATG9A UBE4A ZC3HAV1 DNAJC11 RECQL ZNF652 ALG6 KHDRBS1 MYL6B GNB3 LTBP2 PSMD11 UBE2Z RPL12 CLIP4 GON4L LARS1 PPIH KMT2D EEF1G NCOR1 MTRES1 B4GALT4 ATOSA NPEPL1 UTP4 RNF185 OBSCN VDR ZNF229 CCDC14 PSMC6 PRKRA ELP6 HAUS4 MPV17 TTC23 ENTPD4 RB1CC1 NF2 PLEKHM2 HM13 GLTP ZNF101 SLC25A37 SSR3 DDX17 WDR74 DLG1 BCS1L DHX58 GORASP1 EIF4G1 MAEA CLK4 FTSJ3 LRIG1 U2AF1L4 YAP1 ESPL1 ABHD11 ZFPL1 SSBP4 DLG4 ARIH1 TRIM6 NME6 AKNA RBMS2 TMBIM4 DUS3L TSLIG1 MTRF1L NRBP2 FAM114A2 PIGN LOC102724594 BCL2L1 NEMP1 SERF2 SMC4 CAMK2D PON2 SSNA1 CCDC32 EFEMP1 PFKM CLSTN1 MRE11 HEY1 NDUFA3 ZNF35 ZNF821 MAN2A2 PHPT1 ABCB8 USP32 PSMD9 PBK NLN TTLL4 LMBRD1 CCDC159 EZH1 STX10 IFI35 FLOT2 PYROXD1 PRPF38A ATP13A2 GNAS SGCB ITPRID2 CENPC FAM219B RCHY1 HSF1 GARNL3 COX7A2 WRAP53 IFI44 EEF2K ASB9 SLU7 EMP3 R3HDM1 FPGS TRA2A MAP3K4 BACE1 PEX10 ZNF606 PHB1 LIN37 SAMD9L EFHC1 FAABTP TESC CLK3 TOM1 SDR39U1 PABPC1 RAPGEF2 ZWINT MAPKAPK5 RHOT2 QTRT1 NECAP1 CS MPRIP INTS2 PUM1 EML2 FAR1 ADGRV1 CD99L2 BECN1 SPATA18 IFT22 PRKAG1 CHD3 DGLUCY PAK4 RNF157 ECI1 SCN3A CAPN10 LIAS C19orf47 CABIN1 CDV3 SSR2 SHKBP1 PHOSPHO2 NLE1 WDR90 TM9SF1 PTMA CMTM4 NUP98 CLCN6 FBXO3 CCDC57 HDAC10 BRMS1 HMGN3 TM7SF2 SHMT2 CAST PHC3 UBE2J2 PLPPR2 GLDC RPAIN RAB15 EXOSC1 PLRG1 TRIT1 XPO1 MMS19 VCPKMT BDH2 PPP2R3C STARD3NL PPIF EIF6 KCTD18 COMMD6 SFSWAP BCR PAXBP1 USP21 PCNX4 ZNF791 SF1 TVP23C-CDRT4 DPY30 TTC1 SLC50A1 ZSWIM8 PSMA4 EIF2B5 SAFB2 CPSF3 ABTB1 PARD3 SNRPA ATP5MG PTPN4 PMPCB WWC2 UBE2D4 HAUS5 C5orf22 XPNPEP1 PLEKHB2 AKAP8L DNAJC16 APLP2 PYROXD2 ZNF552 FAHD2A LTBP4 EOLA2 GTF2H2C ZNF24 MBD4 TBXAS1 DCXR GYG1 SELENOF ZNF641 IL17RB TP53I13 EIF3G NCBP3 KAT6A PEA15 UMPS LONP1 ARHGAP22 DHPS SMG9 CDC42SE1 CORO1A RPS15A HVCN1 CXXC1 NOL3 CEP95 TBCB GCDH FIP1L1 PEX1 ZNHIT1 NPHP3 PTGES3 TDRKH OTUD5 U2AF2 TRERF1 LANCL1 CCDC91 MT1X COL16A1 PRDM10 EPB41L2 GPRASP3 ABCG1 PPIE ACTR6 DCAF1 TACC2 ZC3H7A ADNP2 CABYR PKMYT1 ADAM15 DAG1 HDGF PRPF31 CDAN1 DYNC2I1 CFL2 DPAGT1 TXNRD1 FGFR4 TMEM9 NAP1L1 UROD POT1 SKP1 DDX47 CNOT12 CALD1 KIAA1191 ING5 MIGA2 SLC29A1 SLC6A9 HSCB RPS3 NSUN4 PACS2 SMARCD3 L3MBTL1 RETSAT SUOX ADAMTS6 SDHB AACS TBC1D7 SCARB1 KIF22 NFE2L2 ZNF544 EIF4G2 U2SURP RAD51C NDUFS8 NRP1 ATPSCKMT CEP78 MCTS1 RANBP3 RNF220 HDHD2 OGFOD3 ZNF585B AOC2 STK36 SPACA6 TMEM106C SLC39A13 CYREN ZSCAN25 CES2 HMBS MTIF2 MTMR2 ADCY9 GOT2 BOLA2-SMG1P6 TOP3B IMPDH2 NDUFV2 EIF3L ALG11 CSPG5 SPP1 TMEM177 GMFB COQ8B PPIA ERCC8 ZNF707 NAA10 ADISSP DBN1 TSPAN31 ZFAND1 MPHOSPH6 TLE3 CSNK1G2 SUMO3 NAA60 ANXA1 PLCD4 RPL30 NIT2 AIF1L EDA SPIDR DMAC2 RINT1 SOX6 PNKP ZGPAT PPA2 ANKZF1 DIMT1 NUDT12 RMND1 UBE3A NUDT16L1 RAB34 RFC2 FXR2 RNF146 CEP164 UTY CDK5RAP3 TSC2 CFAP410 USP5 COX4I1 ABHD3 C1orf35 AUP1 RALGPS1 IDH3B TRIO NME3 PHKG2 KIF2A WDR47 COPS5 TTLL3 HNRNPH1 ZC3H18 HADH TSC1 GAPVD1 MYL5 OSBPL1A JTB RPP21 TMEM218 DHX37 PNPT1 CLDND1 UBR3 SMC6 DNASE1 ZC3H11A DLG2 AGER STUB1 ABCD4 SUCLG1 RNF123 TTC31 TOX4 NCDN TMEM79 RDH13 TCIRG1 UFM1 MIGA1 ZNF160 FBXL19 GSTZ1 LARP1 ANKHD1 ANK3 CARS1 SLC29A3 AGL C6orf136 CPS1 EXOSC10 TCF25 HUS1 SRSF1 PES1 ABCC2 PSMD4 INPP5K KAT6B ARHGAP4 CMTR1 SLIRP CUTA MAP4K4 UNC45A OCIAD1 CCDC66 MPPE1 MYO19 TMEM230 ANAPC11 MPP2 EIF4B FKBP10 PDE4DIP FAHD2B TYW5 TENT5A DCTN1 NT5M KBTBD2 ZNF664 NAA50 GRINA SLC36A4 FGFR1 HERPUD1 CERT1 ZNF621 TUBGCP4 MEF2C BTAF1 ALDH3A1 RNF25 PARP1 PABPC4 MTF2 THNSL1 INTS14 RNPEP GOLGA3 USP43 EYA4 ITFG1 IQCB1 CREB3L4 DMAC2L EEF1AKMT2 CDK11B EIF3M SUN2 BLVRB MRPL24 TIMM50 ADPRM GCNT2 PLOD3 DVL1 RPL21 SPIN3 GLMP RPSA MTO1 MTERF1 TALDO1 SRSF7 MVD TANGO2 SRRT CDC37 KDM5B CD44 HNRNPA1 NEK6 MAPK8IP3 ERI2 UPF1 TMEM68 ZNF230 VAMP7 OSBPL3 LARP7 MCM8 EWSR1 ATG2A CTNND1 HERC1 PARK7 RPL7A SMARCC2 RAD9A CHMP1A PSEN1 UBE2H YBX3 KANK2 SAT2 WDR45 ZNF561 NUB1 ETF1 FAM227A SNF8 TSPAN17 ZSCAN5A YPEL5 POLR2G ZNF558 NTAN1 RDH11 KLHL17 MAN1B1 AURKA CAPS2 DNMT1 KDM5C HMGA1 MIER1 SEC23B HSD17B7 CCDC150 SLC9A6 RPS6KB2 TMEM134 MTERF4 BRD8 TUBG1 LRCH3 NLRC5 USP48 IFI16 DIS3L2 PIN1 RCN1 GOLGB1 PARP6 QTGAL PUDP COMTD1 RBBP5 ODF2 FAM193B WIPF2 TTC5 PSME1 NFKBIL1 RPS19 NDUFV1 IFI27L1 NDUFS5 MED12 TRRAP SCO1 COL27A1 RAB5IF INPP5D YDJC MFSD11 UBE2N CHD9 RPL41 SMARCB1 SELENOW IFTAP PAXIP1 COCH ENGASE DNAH14 MCMBP SPTAN1 EOGT RALGDS TTF2 BCAS3 KIF21A PIMREG CLN3 ARMH3 PLXNB1 L3MBTL2 NHEJ1 UBL5 PIP5KL1 MIB2 MORN2 AMPD2 BZW2 SUPT7L CCNDBP1 AREL1 EIF2D POLL RABGAP1L CRELD1 MED15 ERBIN KCNN4 FAAP20 GDAP1 RBCK1 RPS25 ZRANB3 CLTC DPP3 ANKDD1A PLSCR3 CIZ1 CACTIN TEX9 SSH3 TMEM128 FAM149B1 EEF1D BCL9 DBNDD2 FECH SLC4A11 SCART1 MDH2 NDRG2 TIRAP RABGGTB ZZEF1 UBXN1 COMMD2 CINP MEN1 UIMC1 PNISR PARP9 GGCX ERCC3 MKNK1 RGL3 MFF NARF HARS1 HACL2 WBP1 USP34 CEP120 ANAPC15 PLAGL1 PPFIA1 CCNT2 STPG1 CNDP2 TIA1 SLC52A2 MRPL52 TWNK LRRCC1 RPS6KL1 C14orf93 WDR55 LAT2 TPRKB PMFBP1 POPDC3 ARHGAP19 IL4I1 PDCD6 NUBP2 CEP83 DDX56 TRNT1 INTS11 CASP8AP2 PLK4 SMG7 RCC1 ENPP2 ARL6IP4 MRPS2 PLIN3 SNRPD3 TNRC6C SEC14L1 FBXL12 FXYD5 RBIS WHR1 CHLSN ZNG1F PANK2 TOP3A NRP2 ACTL6A LRRC49 MOGS DOCK5 DPH1 SS18L1 FRMD6 SASH1 FANCA EVPL AFG2B EIF3K PTGES2 TMEM94 ARMC10 ROGDI LDAH ANXA2 NCK1 MBD5 CARD19 MARF1 ADD1 NKAPD1 SLC11A2 CNOT8 PCM1 HAGHL KAT2A TAOK3 XRRA1 UPP1 LETMD1 NPIPB5 IREB2 DMPK RAD50 RPE HECTD1 EPM2A ASIC1 FANCI HNRNPLL DDX54 COQ6 TRIM7 RNF145 MAPKAP1 TMEM258 ALDH3B1 RWDD2B TCTN2 TMEM33 XBP1 OGFOD1 KDM5D KRIT1 NECAB3 NGLY1 AGPAT1 GPR107 MAD2L2 IFT56 CORO7 PLPP5 PLXNB3 BACC1 BRSK1 SURF2 NDUFAF6 IDH3G DDX3X GLOD4 TCN2 C12orf43 CCDC136 NOB1 ADARB1 NFS1 PIGH DECR1 APRT MLH1 GTF3C1 POLR3C PLEKHH2 DHX40 IKBKB TSPAN4 ABHD17A INTS1 GSTK1 RNASET2 HEXA MRPL38 IL1R1 GGA2 KIZ OPN3 BPTF NRG4 P4HTM NOC2L SLCO4A1 ARIH2 FAM219A DNAAF3 CANX CLDN12 CLASRP TUBGCP6 OS9 SNRPN ATP11B RRM1 CUL2 FIBP FDXR LCLAT1 EFTUD2 WNK1 IQCJ-SCHIP1 SETDB1 ALMS1 RAP1B ARMCX5-GPRASP2 COPS3 CASK SNX14 POGLUT1 RBMS1 NCOR2 RELL2 HAX1 ATXN2 SMUG1 SH3YL1 TMF1 JPT2 NPEPPS SH2D3A ZNF740 ANXA4 TECPR1 EOLA1 REX1BD SIGIRR TRAPPC6B ZMYM5 FZR1 NT5C3B HSD17B10 DPM1 NME4 MAPRE3 AP5Z1 ALDH16A1 SLC39A11 RABL2B ASPSCR1 ACO2 ELMOD3 POLR3H PPFIBP1 MAP3K12 PAX6 GRK2 LGALS3BP CALCOCO2 ATXN2L RAN ZNF37A NXPE3 CDK16 GADD45B SFXN2 C18orf21 MLXIPL RPL17 HTRA2 SSBP1 ELAC2 AFAP1L2 INTS6L FBXW5 WDR35 PVR RAD52 FERMT1 IL17RC ZBTB35 SLC25A3 NOSIP GPI CUL7 EMC1 RPS16 FOXP1 GOSR1 ITGA7 PTGS1 MAU2 TIMELESS MORC2 NEDD1 DHRS12 COG4 DECR2 GORASP2 PHRF1 SMIM29 COA1 SPATA20 RPL3 RNF170 SYMPK PCYT2 TMEM52 THOC7 GNL3 CTBP1 TXNRD2 PIGA APTX TMTC3 RMND5B PLXNB2 SLX9 RNF126 HMGN2 TSTD2 COX7C ATP8B3 THRB SYNGR1 DUS1L RRP1 CHTF18 MYO10 ACTR1B UBN1 ZNF528 CLPX CKB DDX19A KMT2A HNRNPM ANKRD42 EBF1 RPP25L CNOT6 DPP7 TGFBI FARSA RBM3 NR3C1 RPL13A SHPRH NEBL DUS4L ENY2 RAPGEFL1 ZNF232 RECQL4 NRM ZSCAN26 ZNF610 SELENOH DENND4A CD109 BSCL2 USF1 MINK1 OSBPL9 SLC17A9 CCNQ GPS1 ZFP90 CASP8 PDXK MYCBP2 AKR1C1 JKAMP OGFOD2 JMJD8 POLR1A ADGRG2 ADSL ELP5 KLC1 KDM2A UBQLN1 ANKRD13B ATAD2 EVA1C HTT SETD6 LCMT1 LZTR1 ETFRF1 SERPINB8 OSBPL2 WDR4 SDHC TCEAL1 ST6GALNAC6 FKRP ZNF3 EXOSC2 RPS8 B4GALT3 RAB7A BCL2L11 CPT2 PLK3 DBNL KIFC3 DPF1 GEMIN8 EPGN DEF8 ERBB2 NETO2 AUTS2 ANKRD36 CCDC88A NPIPA1 ZNF33A CEP131 ITPR1 HOOK2 FPGT RCAN3 DHX29 TJAP1 HSD17B4 VEZT RACK1 SETD2 PCSK7 NR1H2 PRC1 GABPB1 CTDSP2 KCTD9 ATAT1 SEC11C IBTK DDX46 UQCRH PSME3 TBL2 FKBP2 TFG NPL CDK10 ABR PLAU TACC1 PARP14 NIT1 TRPM4 C12orf57 WIPI2 ACSF3 ERAL1 ZMYM3 NCKIPSD INPP4A HSPA9 MICAL2 RPS2 SH3D19 NDUFS1 FCF1 VPS29 DCUN1D4 RPL10 PTPN18 ENTR1 EXOG EXOC3 RAP1GDS1 PYCR1 DCTN2 TMEM208 ATG4D EHMT2 RSRP1 POLR2J3 CASP7 NAA25 PRDX1 PUS7L TNS2 ARHGDIA PECR VAMP4 ZNF695 WDR46 LAS1L IFT140 AKR1B1 NUDT1 IMP4 TVP23B GSTCD FBXL3 SLC8B1 CHD2 ANAPC4 COP1 ZNF148 PKM ITFG2 TECR SYTL2 RFX5 VCL PDZD4 IGFN1 ZNF410 LAMTOR4 TFPI2 ECSIT CIRBP ATP5MC1 WDR73 BDNF TRIM24 METTL4 RNF214 ABCC3 RNF13 BAG6 POMT2 AKT2 IP6K2 CYB561A3 THOP1 LNPK FAT1 RHOC POLM PQBP1 MZF1 ANAPC5 CYB561 CIAO3 CPSF7 TRIM67 FHIP1B DDX51 GATD1 RFC5 CSF2RA UBXN8 LSS HPS1 POLR2F CTNNB1 PSMC3 HAUS1 RPL35A CTIF SNX17 TSEN15 RNF31 EZH2 ATP6AP1 CLIP2 PLEKHH3 WDR31 SLTM IRF3 PTK2 ARID4A ZHX3 ASAP3 SLC25A22 WDR26 NCEH1 SYVN1 MBD1 USB1 CNTNAP3 CLCN5 CUL4A PCMT1 AKTIP PRMT7 GPN3 TBL3 PHYH NEK11 LIG1 CERS2 MGST1 DOCK7 NAA38 SEC61G USP54 ITGB1 HMGN1 TEDC1 MRPL43 PPARGC1A NCSTN THAP5 CCDC24 SH2B1 TMEM231 HECTD3 HDAC6 CPNE1 DVL3 ISY1 UBE3B YBEY NCKAP1 CACNA1F PIH1D1 ZNF34 CSTF1 BABAM1 STX16 ECT2 ST3GAL3 PTPRU ECHDC1 USP37 PPP1R16A VARS2 SCAMP3 KLHDC4 ALG9 TCEAL3 IFI6 POP5 PRP4K ELOVL1 TBCE PELP1 RAI14 RSL24D1 ESYT3 SLC26A6 ZNF384 BACE2 WDR41 ZBED11 CDK20 PSMA6 SPAG5 CWC25 EXO1 NOAZFP UBE2T GSS

Column: 41392_2022_905_MOESM15_ESM.xlsx-shA1_72hvsshA1_0h_MXE-GeneID
Caption: 5’ ss exon (A5E), mutually exclusive exons (MXE), and retained intron (RI) (Supplementary Fig. S**2**)  Supplementary Table 2 RNAXXXseq
Genes (2154): DHRS11 RINT1 REEP5 APOO HNRNPH1 HNRNPA2B1 RRM2B MAPK8 LRR1 HAUS4 MIX23 FUCA2 ETFA PTPRF PSMD3 HMOX2 BLVRB RPS6KC1 PMVK POMK RBMX SHC1 CDK4 WWC2 TASOR2 VPS36 VCAN RPL13 DCTN6 STX2 TRAFD1 PSMD4 KLC4 IL6ST PCBP3 TANC1 PI4KB FASTK NBPF26 MRPL48 ALG9 MRNIP POMZP3 TJP2 ANXA2 C1QBP NSL1 TRAPPC3 ATP5F1B STAC TBC1D19 NDE1 DPH5 RPS2 IFNAR2-IL10RB AMMECR1L TTLL5 IGFN1 RAB34 PSMC5 SLC25A45 COMMD4 PLXNB2 CENPO RNF135 ACAA2 SLC25A39 CDK14 MTG2 HERC6 KIF14 WDR41 PIGT IDH3G PRKRIP1 PLCG1 ATP6V0A2 EXOC6 FDFT1 TRMT2B MRPS18C SLC25A3 BABAM2 TOR3A PSMA7 ELOVL1 CDC42BPA SEC23IP MGME1 TCF3 NIBAN1 ACAT1 ADCK1 KIAA0319L PIK3CB ARFGAP2 ELOVL6 RAP1B GSR CCDC57 HAUS1 SLC16A7 IDH3B HAGH ANKRD28 TRPC1 ATP11A PTGR1 NPRL3 NONO LARS1 NF2 HARS2 RAD50 COPS5 SEC11A ZC3H15 TBC1D8 TMEM259 NACC2 ATP7A INPPL1 NARF BTAF1 DNAJC10 PPA2 ST3GAL3 TRDMT1 FCHSD1 BLTP2 KIF9 COPA KIAA0753 TUBD1 HNRNPK CMAS ABCB10 CPSF7 HAUS2 LSM14A ELL2 DRAM1 HMBS HNRNPC ACP1 MAP4 MTA3 TIMM9 PIR VAPB ABI1 SERPINE2 KPNA1 IFT122 WDR44 POLL POLD1 USP8 RAB18 PSMB4 MAPT ADARB1 NEURL1B IKZF2 PDE4D USP4 NAPB DIAPH3 LDHA SLC16A4 ERCC1 SAP30BP PSAP DTNB MILR1 NEK10 LARP1B COMMD9 AP1S3 PIGN TM7SF3 FOCAD FXYD5 MSN DLD MRPS31 SNF8 FGFR1 RAP1GDS1 ALDH7A1 SH2B3 NRDC PIGK TTC13 PARPBP PYROXD1 SDHC EFEMP1 ST3GAL5 BACC1 LRRC63 FYRD1 AMDHD1 RELCH ENOSF1 LAMA5 MORF4L2 PIGP CCNDBP1 GTPBP10 MAP4K5 FRMD8 PPP1R8 SLC3A2 SPNS1 SEC24D AURKA P2RX5 CACNB3 SOBP HMGN1 BACE2 ASMTL UCK2 GIT2 TBCE MYO5A SF3B2 TMX3 CIZ1 GDA METTL26 GCSH FRS2 AKR1B10 GAPVD1 ITSN2 NAV3 CACNA2D3 ALG6 LRP10 COQ8B LAPTM4B ARMC8 NUDT7 HR KLC1 TBC1D25 B4GALT3 PSMA3 CCT3 ACOT11 TBC1D5 TRIM5 CHP1 MED17 BTN3A2 DPH6 WIPF2 TPMT DCTN5 LDHC SERGEF IL17RC NME2 MYD88 MBNL1 ZFYVE27 NPRL2 TRRAP TTF2 CRTC3 RPS6KA1 SEC31A PGAP2 CBX4 NUBPL FHAD1 ST7 MEIS2 GSTA4 POC5 PTPN18 MPC2 CARS1 CHLSN PSMA5 PPP6R3 COPS7B PHB2 U2AF1 GIGYF2 HACE1 PPP3R1 UBR2 PPP2R3C EIF2S2 EML2 HMGXB3 PNPO PITPNA BSDC1 ATG13 ATRIP PRKD3 PPP3CB FANCA RAD9A IKBKG ETFB FLVCR2 MLKL SMARCA2 TXNDC9 RFX2 TUSC3 ROBO3 OSBPL9 FCHO2 LARS2 PRUNE1 MIPOL1 SLX9 GALNT7 FANCI IGF2BP3 IFT25 GEMIN2 UTRN YIPF4 BECN1 NUP54 WASHC2A CSAD ARHGAP4 NFATC2IP RNF146 NUDT22 TECPR1 YY1AP1 PABPC1L SF3B3 IFT52 ALPK1 ERI3 LAMA3 RPS25 DNAJC13 MARK3 DTYMK CCDC122 MTHFSD ADH5 SYVN1 UQCC1 RASSF3 CDH19 RGS11 CD63 SPATA20 NBPF8 GPD2 ATG3 AP3S1 PTPN4 HDX RAD51 GATB PCID2 CEP43 NUP214 ATE1 NGLY1 MED15 RHOA ARHGEF9 CENPE UIMC1 ODF2 ODAD4 KDM6A BRAP NFATC3 TMEM87B SGPL1 PTK2 ZNF678 CEP192 ATP5MC1 ESPL1 ALKBH5 RPS27A SYNE1 PRKAG1 DRAM2 MRPL42 TCTN3 LTBP4 PTGES3L-AARSD1 NDUFA5 TMBIM1 DAW1 SNX7 VIT CD164 TTC39B CHKA PSME3IP1 NAAA POMGNT1 IFI16 TULP3 TAF1A ULK2 EZH1 LGALS3BP INTS6 BCL2L13 SLC39A9 ITCH CRLF2 CHCHD2 ECD GOSR2 GSDMD SHLD2 FN1 DMXL2 ALDH3B1 SMYD3 BCL2L11 TTC23 UPF3A AREL1 CREM MGLL WDR12 CCT4 UQCRH RTN3 PGR RNF14 ACP2 EMC7 CPLANE1 TSC1 ZNF75D CPNE1 LAMB1 PARK7 TRADD ARMC1 CARD19 CROCC IDE KATNB1 ALPK2 PHF20 GK MFF CENPH P4HA1 SFI1 PDXDC1 SH3GLB2 GCDH ARHGAP27 PUS1 UBAP1 MIA3 FPGS TFPI SNX17 CYRIB SPP1 ZNF106 BCL7B PTMA ST6GAL1 SETD7 GLOD4 SLC35D4 PHC3 KRIT1 SENP2 MEGF8 DPP8 CCT2 FBXW4 CCDC125 COPZ1 PSPH IVNS1ABP ABCB9 SAXO6 VEGFA SMAD2 WNK1 ARPC2 PPP1CA TUT4 RUBCN SPRYD7 SF1 KIF23 SELENOI THADA STK32B CLTA NEMF RHBDD3 ELP3 GNA12 ABHD14A SIGIRR SIRT3 ATL2 GTF2A2 DIPK1A MYL6 ERAP1 UCHL1 UBE2C RPE TRPV2 TLK2 GPATCH2L KIF16B P3H4 RMC1 CARF ULK3 HM13 TAB2 ATP5PD COPE MTSS2 PLOD1 KANSL2 MAPK9 RABEP1 CEP85 WASHC4 AHRR PRMT5 NUP93 INTS6L RUFY2 YAF2 YBX1 RC3H2 SCN9A CHORDC1 ABCD4 NDUFA8 CCNT1 TSPAN14 SLC2A8 DGKG STOML2 EIF4G3 ATXN3 CCDC88A USP42 AP3S2 GNB1 UTY LRRC51 COL4A6 CCDC117 CIAO2B GINS1 SREBF1 RNF181 NDUFS4 ZNF322 RAB5IF MTA1 SRSF11 MAPKBP1 DLST GIPC1 NFKB1 ZNF687 AP2M1 MPDZ OTUD4 DDIAS ERBIN RBMS2 PSAT1 DGCR2 BKGD TONSL DPP7 FANCE DYNLL1 SETX NT5C2 TXNRD1 SRM NARS2 HSPA9 UBXN4 ZNG1E MYO1B TESC TRNAU1AP TMEM33 NTRK1 ARHGDIA PCNX1 BTRC STRIP1 SLC35B2 NAA16 MUS81 DEF8 ADSL RPS15A ANAPC1 TMEM14B LUC7L BRCA1 CWF19L1 SLC39A14 RBM27 TSC22D4 CFAP263 SGMS1 RBBP4 WDR45 CTDSP2 EXOG FUBP3 MTFR1L GPHRB SCFD1 ENOX2 TMBIM6 TNFSF12-TNFSF13 RAB1A GYS1 GALNT10 ADGRE2 TPCN1 SQSTM1 LETMD1 SCAMP1 PYCR2 DAB2 DMPK RAB5B CDH11 PDK1 NFIB MACROD1 HUWE1 GSTO2 STEEP1 MANBA PDE8A NUCB2 RAB6A PDE7B ARHGAP42 ZCCHC7 POLR1C MRPL21 USP13 MTX2 MAEA ATF2 DYNC2H1 TRIM16 CASP8 BMPER RABL3 BUD13 POLR3GL RPTOR ERGIC3 EPB41L5 PER1 RPS6KB1 CRTC2 SSBP2 PHACTR4 PMS1 ZSCAN31 NKTR HS6ST2 CSRP1 MYRIP PIEZO1 SPAG1 PRR13 PGAP3 IREB2 TBC1D31 HPS5 RBM39 GSS MECR APTX NSRP1 USP25 DNAJC7 LIN7A ARIH2 STK10 EYA3 TRAP1 ATP2A2 UBAC2 TEX264 ITGA7 MYBL2 BID PSMD9 RER1 OBSCN TRPC4 ACTR2 ATXN2L ASS1 KLHL2 ELOC ABCC2 CRTAP SMPD4 RAD51D ABI2 TOR1AIP1 ARHGEF10 KIAA1191 FKTN ATP13A3 CHFR SLC25A23 NCAPD2 HNRNPH3 WDR36 KLHDC4 QARS1 AKR1A1 CHD1 PREPL GSTP1 XPNPEP1 FLNB DMTF1 USP10 ALG13 HIRA GLA LMF2 TXNDC15 TBC1D22A FTSJ1 WDR19 PDCD2L ADGRG2 SLC37A3 PGD UBE2V1 MSI2 GRB10 ABHD11 BBS9 CYFIP1 TXN CASK CENPI TGFBI FANCL FARS2 APP TPM2 TMEM164 RPA1 NRAP CNDP2 LIMCH1 SRP72 UBA3 USP45 ZNF559 TMEM14C TNPO1 RBM47 LIN54 SLC23A2 MCUR1 RETSAT IQCK NBPF9 PPIA NDFIP1 DNAJA3 FLVCR1 PPOX UEVLD ZCCHC17 INTS7 HACL1 RPAIN DHPS SNW1 IRF3 GSTZ1 CSNK1G1 CD320 PRMT2 IMMT SPTLC1 TMEM87A BRD8 ADAP2 MALL ARRDC1 FAM53B NDUFA7 PLEKHG2 TNIP1 ANKRD6 RIN2 CNOT10 H2AZ2 FBXL20 DOCK6 AMDHD2 FAM169A SIK3 AMT PROSER1 EIF3E UPF3B TSEN15 MAPKAP1 CDCA7 PSMC6 SENP7 MRPL55 STRN3 NEK7 CNOT2 COPS7A CMC2 MDM4 PLA2G4A COP1 LRRC49 SPATS2 KNSTRN CKLF-CMTM1 WASF1 KATNA1 CNOT8 DIABLO CTSZ PSME3 CENPN MGAT4B APBB2 EPS15L1 BCAS3 CTNNA1 TBXAS1 EIF3I PEDS1-UBE2V1 KIFC3 PDXK TAFAZZIN SEC22C NSD2 UBE2Q1 SLC41A3 RPL36 MDN1 RAD17 L3MBTL1 ATP6V1D TNRC6A RNF144A POLR2G SCARB1 ZNG1F ZNF619 TTLL4 PRR5L RBM23 DHX57 TRUB1 FKBP10 EZR FBXW8 LMBR1 ST7L SUZ12 TRAF3 CSF2RA SLC66A2 TBC1D32 CRTC1 TOP6BL MLLT1 ATP7B FAM149B1 INTS10 PLGRKT MYOF MPHOSPH9 ADAM22 NRG1 DAGLB RFC2 KRTCAP2 AP5Z1 GUK1 RPS6KA3 PSMA4 ACAD10 EPB41 PSME2 VPS13B SNX5 RBBP8 ETF1 MPP3 MEF2A DPM1 TRIT1 ASPH TMEM106C P2RX6 UBA52 MELK CS STRADA ASH1L ABCB7 TTC3 TMTC3 MOCS2 RPL13A DNM1L MIB2 TCF7L2 HCFC1R1 KTN1 ZNF426 SLC6A6 CTBP2 CRCP PTCD2 RANBP17 CTNS ZNG1A HEXA ZUP1 TRMT11 SP3 PUM2 NDUFS2 DCTN2 TEAD4 IRF1 CCM2 HEATR5B TM2D1 INTS9 RDM1 NVL TCF12 MGST1 CCDC77 SCP2 SLC25A13 C2CD5 EIPR1 CDKN3 TADA3 ANKRD39 SLC38A9 RDX ZBTB35 CCNL2 SCAMP2 RTN1 ZNF621 TOM1L2 RPL10 PBRM1 RSRC2 RPS16 HARS1 GPR137 MAP4K4 GTF2H3 NASP NOL3 SSB CSNK2A1 MED24 CSNK1D OLFML2A DPH2 TNNT1 CUX1 ANKMY1 ARID1B RAD51C SPPL2B HSD3B7 KIF27 VAX2 SAMD4B LYPLA1 EXOSC10 MOGS TRIQK RPS21 ZNF518A METTL15 FURIN PPFIA4 COLGALT1 OCIAD2 WNK2 MSRA FTH1 TXNDC11 DDX49 IGBP1 TRMT61B RAD54L LDLR TP53I13 ETV4 HMCES NIN HP1BP3 SPG21 FBXL13 NUP58 ANXA5 INTS8 SS18 RNF121 ALDH3A1 SNX29 MBP CLCN3 HFE RFWD3 ARPP19 SLU7 HDDC2 MCRIP2 ACADSB COL8A1 NUP85 PRDX4 SPIDR SFT2D2 STAT6 METTL8 PPM1D PRKN ACAA1 MTHFD1L ATP11C APEH IPO7 RALGAPA1 STK26 ZMYND8 SRGAP2 CBFB COL4A5 BCAT1 RTRAF CCNB1IP1 VPS35L ACSL3 CBY1 RPLP0 EEF2KMT PARN ATP5PO NUP88 SPOP SP110 NAA25 USPL1 SLMAP C1orf35 AFMID DAP3 DPY30 HPF1 RAB22A TWF1 NAGPA ILKAP CDK7 TPM4 AATF CCDC66 ECI1 ARHGEF1 CREG1 SCAMP3 CTSC EPS15 RNPEP NCOA7 ANKRD13A CAPRIN2 PLAUR VARS1 SURF1 AFG3L2 GAA PCNP SKIC8 PDLIM5 TRAPPC8 DENND10 TPM3 MCM8 IKZF4 RPS12 DISC1 ALDH18A1 BARD1 APH1B GSTM1 CNOT6 OSBPL5 SRCAP WBP2 HAUS5 THBS3 SLC25A19 DENND2B GLYR1 ATOX1 MLF2 CYP2E1 RANBP3 SORBS2 MLH3 AP1AR IL11RA CTSL MVK MICU3 MAP2K4 BORA DICER1 RANGAP1 BRF1 TMEM192 TET3 DDX55 P4HA2 LRRC40 NEURL4 P4HB OGG1 MICAL1 PKP4 ADGRV1 LIPH COQ7 HLCS TOP2A PEMT EIF2AK1 CUL5 G3BP1 USP1 NME7 ZBTB7B ANKRD36 SPIN1 SLC7A1 ATP1B3 BSCL2 KLRC2 TK2 HSPA4 MGST3 MDM2 FAM149A ACAD8 OSBPL1A ZNF561 OLA1 SHOC2 CAPN10 TMEM147 TRPC6 NIPA2 TPD52L2 ZSWIM5 EIF4A1 SECISBP2 MRPS15 LDAH MCTS1 EDEM2 DHDDS EGF CALU FXR1 DENND3 CCNY CENPK CERT1 ACTR3 BIN1 FDXR IRAK1 MCCC2 PPP1R9B EIF2A MSTO1 KCTD10 TBL1X EIF3M FAM135A FASTKD4 CERS4 STAMBPL1 ZC3H14 CFAP298-TCP10L PKD1 LIMS1 GABPB2 LTAP1 YARS1 CNST ZHX3 INPP5J CTC1 PCM1 ETV7 GOLGA4 SLC25A36 HAX1 LIG1 ACSL1 PPFIA1 SRRD GSK3B SLC25A32 KIF21A HSD17B6 INF2 GABPA ATP6V0D1 DBR1 RBM25 ABI3BP TSEN54 SOAT1 ARV1 UBL7 RPAP1 BRCC3 MINDY3 NDUFS1 HGSNAT P2RX7 ANKS3 IL10RB ARB2A SPA17 GYG2 LOC128125816 SLC31A1 MEF2C TMEM161A TRPM4 EEF1D FAM13A KIAA0586 ATXN1 DSTYK ZNF559-ZNF177 CARD8 PLS3 UBE2J2 METTL5 SGSH MEGF6 MOK RETREG3 CEP72 PRKCSH RAPGEF4 GLP2R SESN3 INPP5F HEATR5A B4GALT6 HSD11B1L UQCC2 DCAF8 LGMN TCEA1 DNAH14 RHOT2 USP28 KLHDC3 RPL8 FAM168B MSH5 APBB3 AKAP8L MTHFD1 ZNF346 ICE2 RPL4 WWOX RC3H1 CNOT9 RABEPK HDDC3 ATG10 DNM2 RPS3 HNRNPM COPS8 TM7SF2 NAXE HSPBAP1 PSRC1 TMEM143 TRPC4AP ZFAND6 PHLPP2 SIRAL1 DARS2 TRAF7 SPATS2L SLC2A13 EWSR1 CD99 HJURP ZNF226 MACROH2A1 NQO1 SLC6A8 PLAT MAVS AGK NAMPT PPTC7 PPARD CCAR1 DPY19L1 QTGAL DLG1 ACADM DPYD CD40 SPAST MAP2K1 IFT80 UXS1 LSM14B ZNF268 RTCA FTO NDUFAF6 DDX3Y PDLIM7 OPA1 HIPK3 STAG1 DUS4L PKN3 PIGF CMTM1 PKM ASL ABCA7 MPPE1 SLC47A1 MND1 CD46 RASSF8 OCIAD1 USP54 TBC1D15 RBBP7 DYM RNF19A LSM10 INTS1 PTPN20 SRGAP1 QTMAN POLE PTPRA XPO6 MPZL1 ANKRD54 TMEM44 LIAS LARP7 SLC35A3 DOCK4 ZYG11A PFDN5 HDAC11 GOT2 GOLT1B TCTN1 PMF1-BGLAP SNX1 SPG7 FBXL2 NBPF1 TEAD1 NFYC TSPAN3 NAE1 WARS1 SYNJ2BP-COX16 AGER CTDP1 SLC25A26 RMDN1 MTMR14 B4GALT4 MED6 NOP16 CNTNAP3 FGD4 CAMKMT ERMARD FBRSL1 CTSB ANAPC16 TAF1D ATXN7L2 IMPA1 IMPDH1 KAT6B PFAS ECI2 ABHD18 TEDC1 BBS1 MASTL HDAC5 NUMA1 TFDP1 SUMF2 HAGHL SPOCK1 SCCPDH MKLN1 ITPK1 SKP2 EZH2 COMMD6 RALY ZNF875 UPRT GART SLC75A1 VRK3 CBX5 DHX35 FAM177A1 LY6G5C EXOSC1 STX16 SLC25A30 NDUFAF5 NT5C3B VMP1 KIF18B SEPTIN2 HHAT PRPS2 TGFB1I1 SLC11A2 CLIP1 PLEKHA5 FBXL6 TATDN3 CXorf38 LUC7L3 ADGRB2 DGKQ NBPF12 ABCB8 ACOX1 MYDGF AZIN1 PLD1 PDHX TNRC6B PDE9A CRLS1 HAT1 FLCN SLC35B1 PALM2AKAP2 CES2 RNASEH2B ZNF562 FBXO10 KDM5B TRIP11 UGP2 TOMM40L SLX4IP PDE3B NOC4L NDEL1 ZNF286A DDX5 ENTPD6 SLC44A1 IKBKB NIPA1 ZNF512 EDA2R AGO2 PHTF1 SMARCE1 NEDD8-MDP1 TSLIG1 MALT1 STK25 SMC4 PTP4A2 PAPOLA PRMT7 ZFAND3 WASF3 RFC5 URB1 GPBP1 CIB1 MLH1 DYNC1LI2 MARS1 NMRAL1 DBNL CHID1 PHGDH RTF2 HNRNPLL MFSD8 OIP5 EPHA5 DTX3L SMAD5 HBS1L DHX40 RPSA PTGES3 TTC8 GSTO1 RAD51AP1 DDHD2 MPV17 RESF1 AGAP4 TMTC1 RPGR BTBD10 ETHE1 LRRC20 ZNF778 ARMCX3 CTH ACTN4 RPN2 TPK1 LOC102724594 RAB10 MCAM UBE3A TASP1 SLC29A2 RCC2 SARNP RETREG2 EPB41L3 RAB4B CYP4F3 NPIPB5 SLC38A10 STK40 PPHLN1 TMEM126B DNAJC21 DERL2 TAB3 SCN3A PSME4 ADIPOR2 SLC4A2 TC2N ACACA FAM120B TPP1 ALKBH6 MLLT10 POT1 NLRC5 ACY1 C12orf75 EIF4G1 EIF2D ACER3 OSBPL11 UBE2Q2 ZFAND5 DENND1A DDX3X PRDX5 MSRB3 PFKFB4 AKIRIN1 CDK6 COX10 FBXO22 SEL1L3 CDCA8 GALNT13 CORO1C ANAPC10 ALG5 NAP1L1 VEZT ZNF585B CHEK2 PRR5 PFKM STARD3NL ENO1 BACE1 SEC16A TMEM40 MBD1 TNFSF13 ANK3 RANBP10 MRPL4 BTBD1 KARS1 RPS4Y1 PTPN2 RCC1L UROS COPS6 FKBP1A PTPA FHOD1 RPL10A FAM13B MYSM1 KANSL1 MRRF NRIP1 SLC35A1 LARP4 RHOBTB1 MBOAT2 ITSN1 MTCH2 PPP2R5C CACNB2 FLAD1 PPP2R1B OSER1 TTC7B FGFR3 SORD ERGIC1 DNER ZNF451 DDB2 PYCR1 INTS11 NKAIN2 SMS COL4A4 EIF3H NRCAM USP34 USP37 R3HDM2 SNX6 SUGP2 SCAF1 NCAPH2 KCTD20 OGT CHN1 DCAF1 MAP2K5 AKR1C2 UBE2G1 CDK10 CLIC2 SHMT1 TM9SF4 PACRGL EPB41L2 CBLB DCLRE1C UBE2F NUP43 TASOR NUBP1 UBAP2L HPSE GLB1L2 ABCC3 ARMC10 HSDL2 SPAG9 CLN6 SEMA4F NEIL3 OGDH PCCB CLK2 CYP4V2 YIPF2 GLCCI1 CBX1 CDC16 NINJ1 GPR108 DPY19L4 MUC1 ADK UBXN11 MED13L CPNE4 VPS26A ARF4 CRELD2 NME1 SCAF8 MRPL15 VPS4B IP6K2 EI24 PLAGL1 DEK ANXA4 ZC3HC1 N4BP2L2 SLC29A3 FLOT2 PUS7 ABCC1 PHKB NAA20 BRPF3 SPIRE1 UBAP2 ZNF133 SPTAN1 SPRYD3 IL18R1 MTERF4 ITGB5 HSF4 CHRNA7 LATS2 DGUOK LINS1 RAPH1 TEAD2 NME1-NME2 KIAA0319 ADAM15 DOC2B PARD3 PRKAA2 TSPAN6 SERAC1 PILRB RTN4 SAMTOR SUN1 FAM86B2 FAM227B WDR59 ARHGAP26 ENTR1 KIF26A ZDHHC5 PNKP METTL6 ANKRD44 RFT1 ZFAND2B FKBP8 TMX2 EIF3J SIRT6 CKLF RABL2B RELA ZNF611 PDLIM3 EXOSC9 ZNF821 ST3GAL1 EPRS1 MCCC1 ALKBH3 FLOT1 CCDC9B FAS CSNK2A2 PCNX3 DONSON ADRM1 MKRN1 UBXN1 PEX16 CDK19 NCBP3 GABARAPL1 COQ9 RBX1 DHRS4L2 SCMH1 TKT WDSUB1 ANKRD29 MPDU1 ZNF410 POGLUT3 USP32 TSPAN4 ASAH1 RIPOR1 PTP4A1 MLPH PPIL3 B3GALNT2 CAMSAP2 TRAPPC10 HDAC10 PHF21A PMM2 DOP1A SSX2IP ME2 ST3GAL4 PTPRH WASHC2C LIN7B DCXR ARL1 CCNYL1 KIF15 TUBGCP4 SETD6 DEMA1 RFC1 ZCCHC8 SHROOM1 ATP5PB SLC8A1 ME1 LMBRD1 WDR27 KLHDC2 ARHGEF39 NFIC ITGA6 PMS2 ATXN2 CDC123 IDH3A RUVBL2 OGA LYRM1 HNRNPU NTN4 SPATA6 PPP2R2D CHD1L TOM1L1 ELP6 POLK HERPUD1 HDAC8 PAQR6 EGFL7 NOTCH3 OSGEPL1 SLC50A1 PAK3 COPS3 SCARB2 TINF2 ZNG1C ELOVL5 KAT2A TRA2A SEZ6L2 ABL1 TAF13 LITAF TIMM50 CASP10 TMTC4 MED27 ZRANB3 TACC3 LRRFIP2 ELMOD3 AUP1 TARBP1 C2 ZSCAN25 SLC71A2 PTGR2 METTL16 TANGO2 TMEM116 PTAR1 IRF7 TEX10 EIF6 BTN2A2 TYMS AMBRA1 OPTN GNS NCOA4 SMARCD2 ANO10 IL15RA ZNF274 XRRA1 CTBP1 ABHD14A-ACY1 DDX51 NDUFA10 MAPK14 CRIM1 SSBP3 EXOC7 PPP6R2 CYP20A1 ZSWIM7 CLASP2 FANCG PHF3 PTPRM MYO9B WDR26 PACSIN3 SPAG4 TPRA1 DYNC1I2 ATP6V0A1 HACD1 FGGY XIAP ZNF721 ATP6AP1 SMIM7 TPP2 CCT6A BCL9L SLC19A3 CIAPIN1 SNU13 MNAT1 SLC15A5 CPSF4 PDSS2 UROD GLMN PFDN2 TMEM248 NOL10 KIAA0232 HCLS1 NMU JADE1 BZW2 CABIN1 ANP32E WDR37 EYA4 DUSP22 INTS13 SEPTIN10 DHRSX PARP14 IMPDH2 ZWILCH PLCB4 RRP8 NR2C1 GINM1 LRP8 TCP1 LIN9 NOB1 SLC25A17 GALK2 NUTF2 ACBD4 PAAF1 PRDM5 PGGT1B JPT2 TPM1 ADGRD1 EXO1 PIGX DDX19A GLB1 RPF2 ATAD1 DHRS4 STYXL1 SCPEP1 TRIO CYBC1 ARIH1 TRAK1 DUSP12 MUTYH ZNF195 PISD BACH1 MTDH OXA1L BMAL1 NSUN2 PPRC1 ZNF655 SBNO1 ADAM9 IL37 PRPS1 ENDOV CCDC90B ARL5B FKBP15 SUGP1 TFRC SIL1 GUSB AASDH FUNDC1 DAG1 PSMD14 FOXRED1 SMURF1 PRRC2C LRCH4 CLN3 CCDC7 RPL21 SSH1 NUAK2 RCAN3 FAM171A1 CAST ZNF485 LPCAT3 DDX42 DOCK9 SUPT16H NOL11 PIGU RSBN1L HTATIP2 STEAP3 GET1 SLC16A9 TIMP1 IFI27L1 KDM5D BOK INO80 CDH13 MAPK12 ANXA11 FAM3A SERF2 HNRNPA1 SMIM11 PHYKPL SNRPN DDX46 KAT7 USP14 LTBP2 MRPL13 NDST1 HROB METAP1 IFT38 TBL1XR1 TRAPPC6B PSMD1 FSTL1 DELE1 CHD2 RPH3AL NAA60 TARDBP PPP1R12A SLC25A33 UTP4 ASCC1 CTTN FHOD3 ABCA8 CCDC112 KANSL3 ZNF383 TRIM14 UXT FBRS MTMR2 ZMAT5 SLC35B4 GALNT14 SELENBP1 ABCC10 CCZ1B BUD23 APH1A DTWD1 PIGQ TMLHE
